Paper: PMC12558860
Source: Rummagene, which extracts columns of genes from supplementary tables. Genes are given as human symbols even where the study used another organism, and not in the table's order.

Column: Table3.xlsx-Sheet1-CXCL14
Genes (42): CALU, FERMT1, PFKP, FOXA1, CTSS, HM13, UCHL1, SPOCK2, SLC16A14, XPR1, SLC12A7, PERP, TACC1, MYEOV, EDN1, NEDD9, GCNT3, FGB, AHCYL2, BCAS1, MUC5AC, BRIX1, C8orf76, ITM2B, MAOA, FGL1, C1orf116, BEX1, MUC5B, JPT1, ATP1B1, NR4A3, MTFR1, PIGR, COLEC12, RBP1, IRAK3, GPX2, CRABP2, TXNIP, DNAJB4, NECTIN3
